Paper: PMC11377823
Gene lists read by software from the paper's tables and supplementary files (Rummagene). Names were converted to human gene symbols, whatever the organism studied; row order is not kept.

Column: 41467_2024_51784_MOESM4_ESM.xlsx-Supplementary_Data_1-Unnamed_1; 41467_2024_51784_MOESM6_ESM.xlsx-Supplementary_Data_3-Unnamed_1
Genes (122): RALY, PTBP1, ABCF1, BUD13, SRSF7, FXR1, MTDH, SF3B4, FBXO11, NKRF, MCM3, HNRNPL, PNO1, NHP2, UTP15, NOP56, HNRNPU, CPSF7, NONO, NOL11, UTP6, TP53, MATR3, EMD, RBM22, CDC40, RCL1, SRSF9, SRPK1, PABPC1, CKAP2, CWC15, ZFR, RACK1, LMNB1, U2SURP, FUBP3, PABPN1, TRA2A, CNBP, IRS4, NAT10, NFXL1, SSBP1, BMS1, HADHA, SND1, DDX21, NOP58, HNRNPM, MTF2, RSL24D1, SNW1, PPIG, SLTM, DHX9, NOP2, ALYREF, WDR36, NSD2, SENP3, ELAVL1, CHTOP, TBL3, POLR1E, BOP1, FMR1, DDX18, STAU1, SLU7, GTPBP4, HNRNPR, RBM15, CBX5, TUFM, EWSR1, RBM34, HNRNPF, DHX30, NCOA5, DKC1, FYTTD1, PSIP1, PRDX4, KRI1, ADAR, XRN2, DHX15, ILF3, EIF3A, SF3B2, RBMX, RAB5C, HNRNPK, BAZ1B, SAFB2, DDX24, RRS1, WDR12, GRSF1, DDX47, ERH, BAZ2A, SSRP1, PURB, SRRM2, HSPA9, RBX1, SAFB, RRP36, RBM28, CBX8, UQCRC2, RBM14, WDR43, UHRF1, AURKB, VDAC1, HNRNPC, CSDE1, NOM1, PLRG1

Column: 41467_2024_51784_MOESM6_ESM.xlsx-Supplementary_Data_3-Unnamed_3
Genes (270): DDX5, DDX3X, SRSF9, PRPS1, PPIG, TOP1, MCM3, NVL, SRRM1, TPX2, KNOP1, RRP15, PUM3, FXR1, NOC3L, RBM25, NKRF, NOL6, CENPV, G3BP2, SFPQ, DDB1, RAI1, NOL10, LARP1, RTCB, TBL3, RRP12, NCOA5, HNRNPL, NOL11, CTCF, RBM39, DDX23, STRAP, WDR75, HNRNPM, SF3B6, KRI1, GNAI3, PWP1, RPF1, H1-10, SNRPD3, SRPK1, TOP2A, MTREX, ILF2, NOL12, DDX21, RBM22, PA2G4, PTBP1, SRSF6, UTP6, TAF15, SRSF1, RRP1B, NAT10, U2AF2, RBM4, HNRNPC, NOP53, TRA2A, BRD7, BRD9, RRP8, RAB1A, DHX36, NKAP, DNMT1, CCDC59, SART3, PRPF3, XAB2, FUS, NGDN, SON, EIF3D, U2AF1, LBR, UTP18, AHCTF1, EEF1A1, KPNB1, ALYREF, PHIP, GTPBP4, IMP4, UPF1, SNRPD1, ADAR, WDR46, PARP2, RPF2, MCM5, RSBN1, CENPC, NLE1, KIF23, H1-0, NXF1, PWP2, NUCKS1, HNRNPD, MEPCE, VDAC2, RBM28, PCBP1, PLEC, REXO4, WDR3, ERH, DDX47, RBM8A, NCBP1, SF3B2, EIF3I, HNRNPU, MPHOSPH10, SRRM2, PHGDH, PCBP2, IMP3, SAFB, WDR36, STRBP, DDX31, NOC4L, KRR1, DHX30, DDX17, STAU1, TSR1, SND1, SRSF5, RRS1, DDX50, CHTOP, TTF1, SNRPD2, DDX6, AATF, MRTO4, LLPH, RRP7A, UHRF1, SLTM, SRSF3, RCC2, TRA2B, NSA2, NOP56, STAU2, AURKB, NONO, DKC1, HNRNPF, RBBP4, MTA2, CBX3, NPM3, SRSF2, PPP1CB, SNW1, ELAVL1, DDX52, UTP11, GNL3, MAK16, RCL1, BOP1, SRP14, SENP3, DEK, GAR1, DHX15, SSRP1, RBBP6, DDX24, ASNS, NOP2, PDCD11, RAB7A, POP1, SURF6, SRSF4, FCF1, GRWD1, RBMX2, WDR43, ALDOA, LYAR, CBX8, DDX18, DHX9, WDR12, PGAM5, MAP4, ZFR, HNRNPR, DDX41, FRG1, KMT2A, EIF3F, NOP10, RACK1, RBM15, BAZ2A, G3BP1, PINX1, PARP1, PLRG1, SRPK2, DDX46, BUB3, COIL, NPM1, NOP58, RBMX, HNRNPK, WDR74, XRN2, RSL24D1, PRPF19, RBM14, RBM34, SNIP1, DDX56, GNL3L, MOV10, EMG1, NOL7, PRDX1, CDC40, PPIA, UTP23, ARF3, NSD2, AP2M1, NHP2, ABCF1, RALY, DDX27, NOLC1, RRP1, MED19, PRDX6, CDC5L, UTP15, BAZ1B, MFAP1, UTP4, CEBPZ, RTRAF, EEF2, MATR3, BMS1, EBNA1BP2, SRP72, PABPC1, DDX1, RNPS1, SAFB2, CBX5, U2SURP, CWC25, NOP16, SRSF7, EEF1G

Column: 41467_2024_51784_MOESM7_ESM.xlsx-Supplementary_Data_4-Unnamed_1
Genes (148): TMTC3, NONO, HNRNPM, SRPK2, ZC3H8, UHRF1, NOP2, MDC1, CIRSR, PWP2, DDX21, UGDH, CHTOP, NLE1, EEF1G, LMAN2, ALDH18A1, EIF3B, SRPK1, POLR1G, XRN2, EEF1B2, CDCA2, GAR1, DDX6, CCNA2, KNG1, SPTLC2, TAL1, TTF1, RRP1B, RPF2, MTDH, TBL2, DHX30, CCDC9, ADAR, XRCC5, UTP6, ESF1, RBM28, RBBP4, DDX24, CREB1, SND1, BMS1, MOV10, CBX5, KMT2A, AKAP8, HACD3, STRAP, HNRNPC, WDR36, BAG2, MIB1, TOP2A, PDCD11, G3BP2, WDR43, TMX1, PTH2, KIF22, AHCY, PRPS1, ILF3, WDR75, FXR2, FXR1, ELAVL1, BNIP1, RCL1, NOP10, NKRF, PSIP1, WDR74, EWSR1, ADH7, FBXO11, MTA2, FUS, NUMA1, FYTTD1, CSDE1, MTPAP, ZFR, CHADL, CLK2, HNRNPR, PLK1, FMR1, STAU1, SLU7, SPAG1, DKC1, PTCD3, PTBP1, ERI1, CHD1, MTREX, CPNE3, IMPDH2, GRSF1, KRI1, NOL11, WDR76, LARP1, ROMO1, XRCC6, BRD1, BOLA2, DHX9, COIL, RIPK4, CENPC, MRTO4, POGZ, NOP58, TBL3, WDR3, VAPB, MECP2, IRS4, ZNF24, ABCF1, DDX49, PURA, NRSN1, GTSE1, CDK2, SRSF7, LHX3, ZC3H4, PINX1, PHGDH, BAZ1B, MATR3, RGS14, EEF2, HNRNPL, EED, UBTF, POLR2A, RPL14, UQCRC2, RTRAF, SPCS2, NFXL1

Column: 41467_2024_51784_MOESM8_ESM.xlsx-Supplementary_Data_5-Unnamed_1
Genes (173): SRPK1, SFPQ, MTA2, TOE1, XRN2, CBX3, THOC5, NUMA1, SRPK2, PAK6, PWP1, HNRNPD, UBL5, COIL, WDR76, CCNB1, TMX1, TEX26, RBMX, CBX4, CCDC9, TAF15, EEF2, FMR1, NCOA5, ZC3H8, HNRNPF, WDR43, ZC3H4, NUFIP2, SRSF4, CHTOP, KRI1, PURB, PRC1, HCCS, FUBP3, LETM1, PDCD11, MRTO4, FBXW11, KHSRP, ILF3, SPEN, BMI1, CKAP4, HNRNPU, MTPAP, ESF1, HNRNPR, ASXL1, NLE1, ADNP, CENPC, MAP4, EIF3E, CNNM1, RALY, IMPDH2, TBL3, RAB21, HMOX2, RTRAF, HNRNPK, XRCC5, EMD, KAT6A, CDC20, CTCF, PTH2, CBX5, UGDH, GTSE1, POGZ, RPF2, CDCA2, TRA2B, DIDO1, HMGA2, FXR2, G3BP2, ELAVL1, NIP7, SFXN1, EWSR1, DHCR7, YLPM1, OTOGL, UQCRC2, AIFM1, EIF3F, PTCD3, CCAR2, NELFE, TRA2A, FBXO11, SRSF5, RBBP4, ZNF24, HACD3, SPAG1, KPNB1, DDX21, RRBP1, AKAP8, KMT2A, MATR3, NKRF, PURA, SRPRB, EED, HNRNPL, DHX57, KIFC1, NOP2, STT3A, RCL1, RRP15, EIF3A, DHX9, DKC1, HNRNPM, POLR2A, TWNK, SPTLC2, RRP1B, PCM1, CDK2, DHX30, MOV10, RTCB, WDR3, MTDH, ATP5MG, POP1, DDX24, DDX6, LARP7, POLDIP3, EIF3I, GRSF1, STAU1, ADAR, LARP1, RBM14, DDX49, BMS1, EIF3L, WDR36, IRS4, BCAP31, CBX8, POLR1G, HNRNPC, TSC2, PWP2, FXR1, RBM28, BRPF1, SSBP1, TTF1, ZFR, PTBP1, TBL2, DHX36, MYH16, XRCC6, NONO, ADH7, WDR74, SUGP2, SRSF7, CNBP
